Paper: PMC6478916 (part 2 of 2)
Source: Rummagene, which extracts columns of genes from supplementary tables. Genes are given as human symbols even where the study used another organism, and not in the table's order.

Column: 42003_2019_369_MOESM5_ESM.xlsx-Supplementary_Data_4a-Unnamed_1
Caption: cells of the tumor microenvironment from this study using single cell MWW-Gene Set Test (MWW-GST)3**4**  Supplementary Data 4
Genes (595): TOR4A, MCEMP1, ITGAM, PARP15, CST7, CLEC4A, ZNF217, FCER1G, CD93, FAH, LST1, EFEMP1, H2AC13, PTPRCAP, TNFAIP8, GPR31, TIPE2, CAVIN3, IL18BP, VENTX, SERPING1, SFRP2, AMPD3, SLC12A7, SYPL1, SCIMP, DSG2, PYCARD, BLK, IL2RB, PLXDC2, LRRFIP1, KCNK5, PLCB2, IRX3, CAT, TMEM50B, LIF, C4BPA, NECTIN2, NFATC1, PTPN6, S100A4, LAT, LAG3, SARDH, KCNAB2, GHSR, TREM1, CAMP, SERTAD1, SLC22A2, MYBPH, SIVA1, PDPN, NCF4, PCK2, ADCY7, TYSND1, MROH6, COL14A1, ACSL1, PIK3CG, SLAMF1, JAK3, SH3BP1, MYADM, TBC1D2B, CXCL12, BLOC1S2, ADAM28, ZAP70, FXYD5, SORL1, GBP4, IRF1, HCLS1, SPN, HELZ2, PLAAT5, RAB32, ZNF438, FDXR, MX1, ZFAND1, PMP22, CCR6, OLR1, TNFRSF10A, PYM1, ECHDC3, RABGAP1L, CASP8, TCTN3, FCGRT, TCIRG1, NOD2, PTK6, CRACR2A, CD59, HAAO, TBXA2R, IDE, BLOC1S1, MAP3K8, CHPT1, LAMA3, APOL1, PIK3CD, EFCAB13, ITM2B, SYK, C1S, SFN, SOD2, GPR153, SERPINB1, FES, CFLAR, SIPA1, DPYS, RPN1, RBPMS, KLHL6, H2AC11, PCBD1, ARL6IP5, SLC40A1, STAT6, GIMAP7, GABRP, LAPTM5, BPI, AKR7A3, PAX7, TRIM22, MIXL1, FLI1, CEMIP, SLC22A11, POFUT4, NFKBIE, HRH1, TNFRSF10C, CACNA2D4, CX3CR1, PLEKHA2, SLC15A3, PSMB8, TENT5B, TEP1, CTBS, CXCR4, ARHGDIB, COL12A1, MYEOV, THNSL2, PDCD1, IL16, DUSP2, SUMF2, CLEC11A, HTR7, TNFRSF18, HEXIM2, FGR, SYTL1, BCAT2, SLC16A10, ADA, CFH, NFKB2, OGFRL1, TBKBP1, PRLHR, KLF16, FCMR, EPSTI1, ARHGAP27, ANKRD45, COX7C, ANPEP, EVX1, TRPV2, AIF1, CSF2, CDX2, ETV7, ANKRD22, SEC14L4, RPS24, LSP1, STOM, IQCN, KRT83, MAP3K20, GPR68, TMEM154, TBC1D8, ARPC1B, ANTXR2, FOXD3, STRA6, ABHD16B, ACSL5, OSM, CARD19, IFIT3, TAP2, RPS14, RPP30, DENND2D, BST2, B2M, AVP, KREMEN1, TBC1D20, TMCO4, LGALS8, MGAT1, MT1X, LGALS12, CALML4, PADI4, BACH1, CARD8, CTF1, GOLPH3L, PARVG, TEC, ANXA7, ICAM2, PPP6R1, CYB5R4, MYO1G, MR1, HLA-E, RCSD1, H2AC16, PSMB10, HTR3A, SREBF1, MRO, LDB1, STAT5A, LTB, BTLA, CPNE8, BCL2L14, HPS1, TLNRD1, MYBPC2, HK3, WDFY4, CH25H, SPSB2, WWTR1, PLEKHG6, VPS26C, RCAN3, TNFSF10, MYCBP, H4C12, NFATC4, APH1B, ARHGAP15, SUPT4H1, RPS6, STAP2, TNFRSF1A, PI4K2B, LY75, CD34, KCNE1, BANK1, RNF212, GLRX, RPL10, WNT2B, ESR1, TRABD, POU2F2, HLX, DHX34, BIN2, CLN6, IL10, MTMR8, NXF3, DNAAF3, CD6, CD4, FABP5, APLP2, ADORA2A, S100A10, SFTPA1, PDGFRB, WNT10A, ART5, P4HA3, CASP10, NPAS2, DHRS3, KRT80, ENG, EHBP1L1, DHX58, RREB1, ZC3HAV1, LRRC25, CCDC33, SPIB, MUC1, MPG, DAPP1, HLA-DMB, HLA-B, NPHS2, HS3ST3B1, NLRC5, NAT1, FMO5, NOD1, LRRC8E, FAM20A, SFR1, FSIP1, C22orf15, H4C6, CYBA, PIGT, PRRG4, AIFM2, NR1D1, C10orf53, NLRC3, SOD3, IRF6, GCA, EHBP1, SLC2A14, CA13, CETP, PI4K2A, SWSAP1, IRF5, PRDX3, RUNX3, RIGI, C1orf162, CTSZ, GFI1, CD164, RTP4, GNG11, LGMN, PARP10, LGALS3, EPS15, OAS2, PTPN7, SLC7A7, MAT2B, CCNO, LYL1, STEAP4, HOXB7, AGRP, BATF, PLA2R1, NBL1, IFNLR1, ITGA2B, IL3, CYGB, CLDN14, ELMOD2, NLRP12, IGLL1, IFI44L, RUNX2, MST1R, LCK, WAS, CD40, UBASH3A, MT1M, CLIC1, ELF4, GALNT6, GEM, MOB3C, TREML1, CLUL1, TNFSF4, FBXO6, OSER1, EMP3, PLEKHN1, KIAA1217, SH3TC1, HSD11B1, COL1A2, PLAAT4, LRIT1, ZNF710, NINJ1, IRAG2, GBGT1, FOXD4L1, GSTO1, TANK, CLDN1, LTBP1, XAF1, PTP4A2, ASB9, GPR132, ZIC5, JUNB, OXT, MAPK13, SPPL2A, AK2, SWAP70, C20orf141, GNA15, PRDM14, ACP5, STAB1, PAOX, TXNDC11, SYNE4, IMPA2, TOR3A, LTBR, FBP1, EFHC2, CCDC88B, ZPBP2, S100A6, CHI3L2, P2RY2, IGFLR1, ERG, CCR1, BMF, PDLIM4, RBM43, ALOX5AP, MYL9, LEP, MIA2, S100A3, NFE2, BFSP2, ANKRD29, IFITM1, SP100, CASP7, HIC1, DSE, PTGER4, KAZALD1, GMPPA, GFI1B, SERPINF1, KDELR3, NMI, SPINK2, PSTPIP1, IFNGR2, LGALS2, GPR157, CD300A, LNPEP, ZFPM1, CBR3, DNAJC1, PIK3IP1, PILRA, HAS3, FZD7, COMMD9, HDLBP, UPP1, AURKC, SACK1F, SEMA4B, GPX4, B3GAT3, MAFB, TESPA1, IER3, ARRDC2, CCPG1, WNT1, RNF135, TWSG1, PLD4, ZBTB44, GM2A, VAMP5, CRIP1, AIP, ZC3H12A, PAX1, CYP1B1, LAD1, GLUL, JADE2, PHF11, DIO1, BIRC7, CHCHD1, PRF1, TMEM171, CFP, GPR25, PLEK2, B3GNT2, STING1, HHEX, DEF6, SSR3, TRAF3IP3, SECTM1, ALOX12, CYB561, CEACAM1, IL2RA, ALPK3, PIK3C3, DUSP1, CEBPE, HMGCL, SGMS1, IER5, CNDP2, BTN3A3, SELPLG, COMMD10, EVPL, TSPAN4, SERPINB9, LPIN3, BBC3, DAB2, MOXD1, HIPK3, CYP1A1, RPS15A, TC2N, CPA3, CAPG, TNFRSF10D, LRG1, CD160, INTS14, RBP7, KCNG1, LSM10, PSMA5, TMEM106A, HENMT1, CLIC4, NEUROG1, COQ8A, PIK3R5, IL17RE, TM4SF19, WIPF1, ARMH3, MEF2D, SLC25A28, TMCO6, TRAF1, ZBP1, LRP10, RPH3AL, POU2AF1, ARHGAP25, SIGIRR, GIT2, GALM, APOBR, LCP1, S100A16, RILP, CREM, AIM2, ADGRG3, SMIM12, RAB11FIP1

Column: 42003_2019_369_MOESM5_ESM.xlsx-Supplementary_Data_4b-Unnamed_1
Caption: cells of the tumor microenvironment from this study using single cell MWW-Gene Set Test (MWW-GST)3**4**  Supplementary Data 4
Genes (1710): ZNF34, KCNIP2, CELF3, RIMBP2, EEF1A2, PKD1, PLD5, MARS2, NRXN3, PRKAR1B, DOCK9, RFTN2, RUFY3, ZNF230, TTC7B, SLAIN1, KCNMB2, INSIG1, NF1, AARS1, USP6, SHC3, TUBA1A, ZMAT3, NGFR, RUVBL1, SCAMP5, LSAMP, DTX3, TSEN2, PPP2R5B, USP33, TSC1, CCDC62, TNKS, MYOZ1, TBC1D5, CRYBB2, LIMA1, BRSK1, LRRC8B, SHF, FAM110B, ENAH, STK25, ABAT, SIX1, TTC14, PSMD1, PDK1, SHCBP1, RBM4, MPP2, BEST3, POLA2, ZNF418, ARMCX3, DPP6, MRPL3, ST6GAL2, WDR75, VPS13D, SAMD12, TMEM41B, SNRPF, DDX21, PRMT8, ZNF287, PCGF3, LRP8, MARK1, GSPT2, FEZ1, LUZP2, CCZ1B, SCAMP1, BCAR1, APPL1, LYSMD4, ZNF629, INCENP, ATOH7, SCD, MAP3K1, HPCAL4, BACE1, TSPAN13, TIAM2, NCAN, DYNC1H1, SLC30A9, RBM15B, RFX4, OSBPL8, OR4N4, HIBCH, ZFP2, ZNF738, HDHD5, TRIM2, MYH7, ERCC3, PTPRZ1, PAK5, PHIP, ALDH8A1, TNPO2, STAC2, BRD2, ABLIM2, GAN, TERF2, WDR82, KMT2A, GRSF1, PTPRO, NXF1, FDFT1, TRIM9, HAPLN2, CELSR2, LRFN5, NEUROD2, SYT17, HDGFL3, ACTN2, ZNF507, DCX, NLGN3, PSMD2, LDHB, LNX1, DPF1, SLC16A14, INTS1, ACTR6, HIF3A, ZNF585A, HNRNPR, SOX11, C1orf198, MEX3A, YPEL1, DLGAP4, CDK6, WIZ, HDAC2, NGDN, SGTA, ZNF30, BRD1, CDC16, ZNF335, C5orf34, CSTPP1, GLDC, BCR, RGMA, ZNF644, HPS4, PALM, CLTB, ETV1, CHRNB2, EID2, KLHL42, PTPDC1, SHANK2, DNAJC6, RTN3, NTRK2, NWD2, TUBB3, LMNB1, SPC25, ADCY8, SNX25, CHRM2, RBM5, GPR162, EIF3M, ANKRD23, MAPK8IP2, OSBP, FRAS1, CDC42BPB, ZNF7, VASH1, HTR4, ECT2, SPNS2, AXIN2, GUCA1A, ALG10B, KIF13A, GALNT13, ZNF711, NAV2, TOP6BL, GAL3ST1, TSC22D1, PANK1, TIGD3, PROX1, ZIC4, LRRC1, TUBB2A, XAGE3, PIK3R1, MAP3K4, ANP32B, DDX1, NALCN, PNOC, SNRPN, B4GALT2, SLITRK2, WDR47, BZW1, ZNF532, THSD7A, ST3GAL3, SPATA2, CMTM5, CAND2, KCNH7, ZNF177, POLR3B, CDKN1C, ZC3H11A, EPHA10, EXOSC10, BEX2, GPSM2, PRKCE, EIF4B, LRRC8D, ATOSA, NMNAT2, MYH11, TOX, ZNF18, RBM11, NYAP2, ADNP, RRN3, PRDM2, MYO16, GINS2, NAB1, KCNN3, KCNJ9, ACTL6B, CSNK1A1L, IGF2BP3, CACNG2, TCOF1, DLL1, ZNF324, LONRF2, NFYB, KCNC1, FAM133B, ZC3H15, RHBDF1, DENR, ELN, RGR, AKAP6, MAPK8IP1, MAP4K4, SCD5, KALRN, FRMD5, C1orf52, PARD3, PGS1, SMPX, PITHD1, ATXN2, FGF13, LRP6, RBAK, SART1, PREPL, PPFIA4, PUM1, NDRG3, ZNF697, CYFIP2, ZNF610, CACNG1, FZD3, RAPGEF4, SNRPE, GRM1, BTBD3, ZC3H13, NLGN4X, RAB5A, ARHGEF10, UNC13A, SF3B1, GSG1L, ZNF491, PELI2, PNMA5, TATDN2, EPHB2, ZNF746, GOPC, SEPTIN8, CCDC112, APC, ZNF471, OR4A16, PHTF2, WDR89, AKAP12, ADAM23, ARFGEF1, HECW1, FBXL16, TRMT11, PTPRG, MAGI3, PPP1R9A, RGS11, LRFN2, ODF2, GNAS, NTRK3, KCNA5, SPOCK3, TUBB2B, DCC, CDKN2D, ZBTB5, USP39, ZNF16, ANKRD26, MED10, ZNF454, ZNF566, RCC2, GABRA5, UBL3, HOXC10, YWHAQ, CHD6, UBE2E3, MEX3C, TRAK1, SYNGR1, TASOR2, CRACD, NRG2, MAD2L2, SEMA6A, TAC3, SCG3, TUBGCP5, SLC6A9, ZNF75A, HR, CCDC28B, JMJD1C, EIF2AK3, NSUN5, SLC25A4, TMEM181, MAP6, PRKAR1A, TMEFF1, NIFK, RLF, CELF2, CPLX2, NCOR2, ANKFY1, PPP1R14B, SINHCAF, CAPN5, HDAC9, NCAM2, UCP3, KCNK10, CAMK2A, UBE4A, ASCL1, KIFBP, MAPK8IP3, CREG2, SH3D19, SACS, MCF2, SPSB4, NEGR1, FIBIN, MIS18A, MAP2, CHST12, GTF2F2, NLGN1, WFIKKN1, ZIC1, USP10, JPT1, PLEKHH2, TEX10, USP36, ZNF512, SRSF4, TOP1, ATIC, RFC4, SLC32A1, PAPOLA, ZNF141, SV2C, DLGAP2, SLITRK5, PNMA3, PCDH17, VPS37B, HMGB2, BLMH, CSPG4, TFAP2A, MANEAL, NKX3-2, H4C4, ZNF250, ZNF462, RIT2, RGS7BP, NKTR, ADGRA3, FGFBP3, GRIK2, FSTL5, GUCA2B, PHF2, UBE2I, NCAM1, GUCY1A2, DOCK10, NOLC1, ZFP69B, EPM2A, TDRKH, CEP192, DUSP16, PIP4K2B, DDX46, ABRA, TENM2, HSD17B13, RASSF2, DGKG, MAG, RHOBTB2, PACS2, MBOAT2, ZNF556, CAMK2B, CRY1, HOXC13, TAFA5, CEP170B, TSPYL4, RAB11B, KCNV1, PPP2R2B, MAP1A, PHYHIPL, RANGAP1, CCDC43, ZIK1, ATP2B2, ZNF138, SAPCD2, FANCF, GPR155, CLIP3, SYNJ1, KLHL22, PPFIA2, UGT8, ZNF451, MTMR7, LIFR, CUEDC1, VWCE, CWC25, NPPA, KCNAB3, GPLD1, VBP1, RBM14, CABYR, BCAN, ANKRD28, CHST10, CDYL, TNFRSF19, PSMD3, CDC25C, ARFGAP1, SULT4A1, PDIK1L, ADD1, TENT4A, PPP2R2A, SEZ6, ZNF536, SLC29A4, COL11A2, APC2, CLIP2, KIRREL3, ZNF133, RNPS1, SLC9B2, LRRC37A3, PSD3, NUP160, SUPT20H, CNOT4, GPRIN1, MRFAP1, DLGAP1, SLC17A8, ROBO1, POLD3, PSMD6, EIF4G1, METTL16, PCBP2, BMP8B, FOXO3, ALG9, OR51E2, ZNF546, TRRAP, VEPH1, ZNF530, LRP1B, EYA1, PCDH7, DPYSL4, CHGB, SUCLA2, GALNTL5, KPNA3, DTX1, TCAF1, PLXNB3, CAMSAP2, PACSIN2, SURF6, CDCA8, PANK3, ARHGEF7, CCNG2, ADGRG1, SALL2, ARF3, TALDO1, KCND2, PGBD5, ZFP14, GPR26, ZSCAN18, PDIA2, ADCY6, MVB12B, CKS2, ZDHHC11, ABCF2, SHD, PLXNB1, DSCAM, LRRC47, PSMD12, AGPAT4, SOX1, NDUFV1, GUCY2F, NRBP2, CLDN12, SRC, C1QTNF4, CRISPLD1, CDC14B, SP4, SALL3, RPH3A, SLC6A8, SLC24A3, ZRSR2, NT5DC2, ZFYVE9, SPAG5, CDCA7L, ADPRHL1, SLC16A9, MBIP, MYEF2, TIMM13, RAB9B, PTPN5, CBS, GSX1, VSNL1, SH3GL2, TNS2, NTN4, SSTR1, EED, GCG, OR2G3, GAS2, EGLN1, ERAS, KCNJ12, TRIM36, UPF3A, OSGEPL1, WNT7A, GAD1, PPM1G, USP7, ZNF554, ABHD10, GRIN2B, PPP2R5D, ADAMTS19, DOP1A, TCF3, MACROH2A1, PTPRS, TRIM44, PRKRIP1, HTR2A, MON1A, KSR2, MYRF, LRATD1, DHX36, PRPSAP1, ANK3, MOG, PARD3B, PLAT, ZNF433, ARHGAP19, BMERB1, NSD2, HHIP, ATP10B, PCDHB9, CEP152, CYP26B1, FGF12, NIPA1, MCM2, PPIL2, ZFYVE16, EPRS1, EHD1, TF, PCDH1, AP3D1, SIX4, WDR5, DHX30, PCF11, PAQR6, AFAP1, STMN4, CTR9, BTBD9, ZNF660, ZNF274, AP3B2, NPR3, ZMYND11, DDAH1, ZSWIM6, ADARB2, SLC37A3, XKR4, BTNL9, FBXL7, ABCG4, XKR6, CCNE2, KCNC2, KBTBD7, GINS3, SNX4, LRRC73, SCN2A, NME9, GABBR2, E2F5, USP6NL, L3MBTL3, CTTNBP2, PCBP1, LHX9, SNCAIP, LNPK, GDAP1L1, C1QTNF3, TAMM41, ACVR2A, UGDH, CSDE1, PDE7A, CCK, ABCC8, ZDHHC22, KCNE5, TBC1D14, RAD54L2, CACNB2, ZNF486, TUT4, EIF4H, GOSR1, ZFPM2, ZNF766, C2CD5, TBX5, GALR1, METRN, PLEKHH1, PDXDC1, FANCE, PCGF2, PRKAB2, ARMH4, PPP1CC, TPRN, CENPA, ZBTB18, SAAL1, ZNF175, KIF5A, KLHL15, ENPP6, TMEM121, TTYH2, USH1C, TEAD1, GABRA1, UNC13C, DHX9, USP19, STK31, NBEA, TRAF4, RBFOX2, MBTPS1, NCALD, ENTPD2, BRINP3, ETNK1, FEZF2, IL17D, EIF1B, UHRF1, THAP12, RNF144A, ZNF594, MN1, NOS1AP, RBFOX3, USP54, ZFP28, ANKRD11, MCM3, STIM2, CDC6, DIABLO, GAPVD1, ATAD5, GDAP1, PDCL3, NDRG4, HELLS, QSOX2, PEX5L, MAD2L1BP, NUCKS1, LEFTY1, ZNF875, GOLGA5, TSPAN18, NUP58, WIPI2, SBF2, NDUFA5, SRP72, HACE1, SYN3, PCDH20, MEIS1, VXN, KCNJ16, WDR45B, RDH11, DPH2, CRB1, GTF3C5, PDE9A, CTNNA3, VPS13A, KCNB1, PLP1, TOX3, CREB5, NPAS3, BAHCC1, ST18, ADGRA1, LARS2, FOXJ2, TRAIP, CHORDC1, DET1, SOCS5, PALM2AKAP2, GSK3B, ZNF71, MAGEE1, ZNF283, UBE2N, EID2B, LMTK2, PWP1, SEPTIN9, TEDC1, PINX1, PTN, PDE2A, NUCLEOLIN, NASP, ZNF624, ZNF696, ANKFN1, GAS2L3, MCF2L, APBA2, SLITRK1, RIMS4, ASB5, MTF2, OLFM1, SYT13, SYNPO2L, ARPP21, DIRAS2, TRIM62, OPA1, PARD6B, QNG1, TUBB, PPP2CA, TAF15, KCNA1, TCAP, OR7A5, ZBTB6, MASP1, CNTNAP4, TTF1, ZNF251, KLHL7, TMEM179, BMPER, NRF1, NF2, OLIG2, CA10, ABL1, DHX33, CSMD1, ZSCAN9, FNDC3A, MICAL3, GNB1, VEGFA, ELAVL3, PLPBP, ZMYND8, ELAPOR2, ADNP2, CASP8AP2, SRGAP3, NFIB, TRIB2, FBXW11, PAQR9, ADAD2, FOXK2, KPNB1, EIF3J, TMEM250, NEURL1, TBC1D7, CABIN1, PAK3, KIFC1, SMAD9, CLASP2, KBTBD11, FBXW7, SLC25A17, NAV1, ZNF765, TOPBP1, WDR19, PTPRF, ZNF184, BRD7, DNAJB5, GABRA6, GALNT9, RTN4R, SLC22A17, JAKMIP1, NET1, CDK5R1, CELSR3, EFS, XYLT1, CHD5, TMTC2, FIP1L1, WFIKKN2, OGA, SCHIP1, TMEM121B, ZNF135, PIMREG, STMN2, MPPED2, CRMP1, ELOVL4, FGF14, CCNA2, SSTR2, RNF20, GEMIN5, RUNDC3A, BLCAP, BCAS1, MNX1, AGO2, PLCB4, GRIA2, POLR2C, NDUFS2, SRSF3, ING1, GIT1, PLPP3, FBXO34, RNF180, PDZRN4, TOP2A, GDPD1, TACC2, NXPH3, SNX27, ADAMTS8, GRID2, ZNF611, IQSEC3, LARP1, SLC17A7, CSNK1G1, UBE2J2, DLX1, CTNND2, NR2C2, FYN, TLCD3B, TPRX1, PPP2R2D, KIF3C, CADM4, AGPAT1, GPR85, CCDC14, RAB30, CARS1, CADM2, CKAP2L, HECW2, ZKSCAN7, PABPN1, NEXMIF, CDT1, GREB1, SLC12A5, VRK1, ATRIP, TTYH1, MB21D2, WASF3, SORBS2, LARGE1, DLX2, PITPNC1, ACYP1, ASXL3, ELAVL4, TP53BP2, ERC1, CABP1, ZFP37, NOL4, GABARAPL1, ZNF417, TCF4, AMER2, ANKRD46, OCIAD1, ZNF19, ZNF253, ALDOC, RPS6KL1, INAVA, TTC28, KCNIP1, WWP2, SUZ12, KPNA2, TMEM168, KCNH3, ZBTB43, KCNAB1, BUB1, UBE2V2, INSM1, NOL10, THRAP3, OR5D16, OR2V2, WSB2, GRIA1, SCAF8, TAFA1, GRM3, RALGPS1, ABCD3, PDE4D, CACYBP, MARCKSL1, GLRB, SNAP91, ACTA1, GADD45G, HOXA2, ZNF304, PTK2, ZNF17, CERS5, PIK3R2, BCL11A, TTC21B, VAMP2, UBE2E2, ZDBF2, NOAZFP, PMP2, DIP2B, ACAN, ZNF782, ZNF682, HOXA3, KLHL25, GPD1, SHROOM2, LRRC3B, TNRC6A, CELF4, RPRML, ARNT2, PELP1, SLC4A8, ZNF84, SLC25A25, GNPTAB, AGK, NELL2, GABRQ, SNAP25, TRIM37, ZNF608, SCAP, RAPGEF2, ZNF773, FUS, ATAT1, AFF3, KIF19, CCDC88A, OPCML, CDH18, KCND3, ZNF513, TRA2A, MYH7B, ADGRB2, PARP11, DSCAML1, HSF2, SLC8A3, WDR31, UNC5CL, AMOTL2, INIP, ZBED8L, MAGI2, MTA1, ASTN1, INTS2, ANAPC1, FCHSD2, ARL8A, SGK2, CKB, TAFA2, RFC3, TDRP, MSH6, GPHN, SLC35F1, WDR17, MAGI1, ZNF573, NKIRAS2, HIP1, KRR1, KCNA6, SCN3B, WRNIP1, USP38, RALA, RIMS1, ADGRB1, SMARCA5, CSPG5, KHSRP, PIK3R3, PPM1E, BCL9, ZNF397, ACLY, CDH10, CHAF1B, CACNG3, SLC30A3, SIAH1, CHD8, PNISR, PAIP2B, UPP2, DCTN6, ZNF500, SPARCL1, CHKA, ZNF197, EFNA2, ASNS, ZNF783, PLCD4, PTPRN, MTMR2, TNRC6C, SELENOV, SAE1, RAD51, MYT1L, ATRNL1, ENTPD4, TMEM131L, VAX2, APLP1, PANK4, ZSCAN12, NUP153, ILKAP, MED25, ARHGEF15, RAF1, CHD3, KCTD1, HOXC9, HAPLN1, GDF9, GRIK3, ANP32D, MGAT3, PHF21B, TARS1, AMZ1, PEMT, ARHGEF12, ANKS1B, KLF15, PTPRN2, DDR1, BAG6, MKRN3, NEK4, OR4N2, HHATL, MOB3B, GABBR1, E2F2, ZNF420, CACNA1D, TTC33, ZNF615, ACOT7, PTPRA, ZNF365, SASH1, HNRNPU, TMEM97, ZNF649, PHF13, YWHAG, ATP6V0A4, OLA1, CSNK1E, ZNF572, MAD1L1, ERC2, EDC3, ADAMTS9, TUB, RAB15, KIF21A, CDC25A, PCDH10, KCNA2, MMP16, DCAF1, CASC3, CASKIN2, TMPRSS5, PHACTR3, SPIRE1, NOVA2, GCNT2, FOXRED2, RRM1, ING3, AGTPBP1, NKX2-2, CCDC124, SOX6, PGM1, WIPF2, PLLP, GAL3ST3, TUFM, UBE4B, CTIF, LEPROTL1, SYNPR, POU6F1, TMEM131, ZC3H7A, NARF, UBN1, GTF3C6, GFOD2, HMGCS1, GNA11, ORC5, GABRG2, ZNF211, CEP72, CCDC174, NOVA1, CKAP5, INTS15, CDH8, YTHDC1, NSG2, RMND5A, PCBP4, ZNF431, TMEM178A, PID1, CLK3, KLF12, FBXO27, USP22, B4GALNT4, RPS6KA2, XRCC2, NPTXR, ARHGDIG, NBPF1, DMXL2, RALYL, BMI1, GRIA4, ZNF3, RAB40A, PHC1, ESCO1, MACIR, ST8SIA3, ATP13A4, ATP9A, HAPLN4, CTXN3, CENPU, ALDH18A1, JPH3, TAGLN3, DNER, BCL7A, NEUROD6, EPHB3, SLC18A1, HOXD1, RBP2, RGS12, ERBB3, ZNF8, SIM2, SLC38A1, TMEM100, ARFGEF3, HEATR6, CDH13, CPEB4, CHEK1, ATG2B, CBFA2T2, CNTN2, MCCC1, PAIP2, SBF1, KCNK1, TMEM59L, PRMT3, KCNJ3, FASTKD4, CEP70, PPP4R1, ZEB2, CEP85L, ST3GAL5, SOHLH2, MRPS9, GPRASP2, ZNF74, CCDC181, ZNF550, NRXN2, GYG2, PTBP2, PPP2CB, MAST1, TNRC6B, UBE3A, AKAP8L, ACBD6, CCDC138, ZSWIM5, GPATCH1, DACT3, ENOX1, ZNF442, MAP6D1, ADGRB3, NREP, FRY, GABRB3, HES6, ATXN10, CCNJ, OR2L13, PEX5, SPRY4, PYCR1, CDON, LIPE, TULP3, MRPS5, MPDZ, REPIN1, HS6ST2, ZNF248, SLC6A1, CCKBR, SYNE2, SGIP1, TMCC1, GPRASP1, XTBD1, HERC3, USP46, CSDC2, FOXG1, SOX8, QRICH1, ZNF284, SCN8A, COBL, SLC35B1, KCNQ2, ZNF599, PAIP1, HMGB1, EPHB1, ZNF512B, RHBDL3, ZNF621, DLG2, RFC1, TIGD7, DCLK2, POGZ, GTF2IRD1, FOXN4, CACNB4, TBC1D32, RNF150, SV2A, FIGNL1, NLGN2, ZMYM4, NAV3, IBTK, FBXO5, FMNL2, GSE1, TMEM81, CCNJL, ARHGAP23, SYNE1, ZNF343, EXO1, PHLDB1, MACROH2A2, RBM4B, SRP54, SLC60A1, GABRG1, PRKAR2B, FAM221A, ADCYAP1R1, NEFH, SLC25A41, SULF2, DPYSL5, MEIS2, SLC8A2, REEP2, RRS1, KIF14, YY1, MYH10, TUBB8, MKLN1, GJB6, ALX3, CCND1, ZNF263, SETD4, SPG7, TMEM184B, THUMPD1, MGAT5B, USP2, PDE10A, NETO1, UIMC1, SLC35A3, ASIC4, PCYT1B, SPART, RNF128, ATRN, DEPDC7, CCNB3, NRN1, ZNF300, ZNF445, NANOG, ORAI2, CHFR, POLR2D, DCUN1D5, KIF22, SEPTIN3, MID1, TNK2, IL5, U2AF1, ATPAF1, CCDC12, LIG1, JAM3, CEP350, PBK, HS3ST2, NDUFA10, MED13L, PPP4R2, KNL1, SF3B2, ROBO2, MTSS1, CLPX, MS4A5, POMGNT2, PDYN, VGF, CACNA1G, MTARC1, HDHD2, CTBP2, F12, PARP6, TCF12, PLCH2, JAKMIP2, DIP2C, CSMD3, FNBP1L, IPO8, ZEB1, TMCC2, CPSF6, MYCN, TRPC4, TANC1, FAM8A1, RTKN, DAB2IP, CRYM, SEZ6L, AADAT, CYP2U1, CLASP1, BEX3, STX1B, SHANK1, HELZ, MRGPRX1, BACH2, PPP1R12A, GAPDH, SFXN1, LRIG2, RNF182, CALM1, RAD18, ZSCAN16, COL20A1, PYGO1, TJAP1, FAM222B, STRIP1, ULK2, NUDT10, CUL3, MAP3K13, RHOBTB3, NRXN1, HOXA10, DPYSL2, ZNF654, BDP1, KRAS, SNAPC4, GABRA2, FANCA, MPHOSPH8, ADAM22, NUP43, KIF3B, ZMIZ1, NEUROD1, PNMA2, RPRM, PHYHIP, NGRN, ODAPH, CNDP1, MYOT, CNTN1, KCNK3, H3-4, OBP2A, SMARCE1, NRSN1, POLR1E, REEP1, SOX9, PTPN4, RBFOX1, FAM131B, GPR161, KIF1B, NACAD, RASL10B, NXPH2, ACACA, RAB6B, ZNF704, EXOSC9, RABEP1, CHST8, YWHAB, PHF12, FXYD6, FSD1, SRPK2, SSRP1, RYBP, PLK4, HERPUD2, CCNA1, CAMK1D, MAGEL2, ELP3, ZNF514, FHL1, PTPRD, FAM219B, DGKI, MAL, EPC2, NRGN, ATCAY, ZBTB35, MARK3, STMN1, PPP1R12B, UBE2G2, NEU4, KAT6A, SLC25A36, MED4, ERF, MIEF1, GPT2, NAT10, RAB11FIP3, VTA1, LRFN3, SOX5, ADH5, SNAPC3, ZNF587, ADGRL1, TSPAN7, MTCH2, ZCCHC14, ZBTB9, MRPL19, TMEFF2, EPB41L1, SPTBN1, PRC1, DGKD, TRPC3, LRP12, ATP2A2, CAMKV, DEPDC1B, BUB1B, EHMT2, SLC24A5, SBK1, PPP1R14C, AKAP11, TTC9, LDLRAD3, USP28, CEP135, ARK2C, ZNF638, IL17RD, KIF3A, INTS4, HPF1, ABCC11, MEGF10, PNMA1, ARID1A, RAB3C, MYT1, ZNF528, ZNF232

Column: 42003_2019_369_MOESM4_ESM.xlsx-Supplementary_Data_3a-Unnamed_1
Caption: into blood-derived macrophages and microglia. We recently reported the single cell transcriptome of 8 GBM**3**  Supplementary Data 3
Genes (489): CAST, CXCL12, BLOC1S2, CCRL2, CLXN, FAM20A, STAT5A, ZC3HAV1, CALHM2, CRACR2A, PDCD1, FCGRT, MAFB, CRISPLD2, IRAG2, COMMD5, FBXO6, CIMIP2B, ACSF2, CTSZ, P4HA2, RAC2, DHRS3, HENMT1, ARL6IP5, GCSAM, TRPM4, ARHGAP15, MRPL17, SNED1, HTRA3, EHBP1L1, MGAT4B, APOBR, FABP4, ACP5, SCNN1A, ACVRL1, B2M, SPN, C1orf162, GBP6, LGALS12, TES, YIPF4, SELPLG, RUNX1, ARHGAP18, FKBP2, CREM, HPS6, SDC1, MPG, ERG, WNT10A, ABHD17C, S100P, LMAN2, QPCT, CALML4, S100A4, STRA6, PTP4A2, RCSD1, TNFRSF10D, GAPT, PYCARD, RARRES2, FCER1G, MPO, SLC39A14, LYL1, ARHGDIB, GFI1, NOD1, GBP4, NAT1, DNAJC1, FOXP1, SELENOT, PIGV, IFNGR2, GZMA, EMID1, ERRFI1, MARCO, LAMA3, STAT4, LAPTM5, CD320, IGFLR1, RAB8A, HLA-DPA1, P4HA3, ACSL5, AP1S3, TEC, TNFRSF18, RBPMS, IFI16, SULF1, NEDD9, MAN1C1, LCK, COMMD9, CXCR2, ZAP70, PAPSS2, LTB, SIGIRR, FMN1, ITSN2, DUSP2, NCOA4, ITPRIPL2, GALC, CMTM2, CFAP90, HK3, M1AP, CFAP53, SIPA1, KCNE1, HSD11B1, ARL11, EGR2, LGALS2, RAB32, REEP5, CFLAR, SLC40A1, ABRAXAS1, SOD3, CD200R1, TRABD, MX1, HTRA4, GNLY, EPSTI1, PSTPIP1, LOX, HHEX, ITM2B, CLUL1, BST2, P2RY2, PILRA, CAPZB, ADCY7, AIM2, RALB, RABGGTA, ENG, SERPING1, AOAH, OSM, CD8A, CX3CR1, HDAC10, TRANK1, TRIM38, ELF4, ARRDC2, MCTP2, PLBD1, CAVIN3, JDP2, DHRS4L2, SFRP2, CYP1B1, NPB, BMF, AVPI1, NCKAP1L, ANXA7, TPRA1, PHF11, SASH3, DPYS, SCARF1, TBXA2R, MT1M, OGFRL1, CFAP69, AMPD3, LRG1, PTPN6, CCL23, CD46, SKAP1, GPR132, ALOX5AP, TXNDC11, IKBKB, MED11, STOM, CD4, AIF1, CORO1B, NCF2, TREM1, STAP2, VAMP5, SREBF1, TNNI2, FGR, TRIQK, BORCS6, GASK1B, SP140, CCL20, CD2, CACNA2D4, IL10, SERPINA1, NOD2, CASP10, TMIE, NCK1, RABGAP1L, PON3, FKBP5, CASS4, MXRA8, MKNK1, C2CD2, ZBP1, CD164, PRKAG2, ALS2CL, CTAG2, C5AR2, ARHGAP25, HLA-DMB, POU2AF1, CRIP1, ANXA11, TM4SF19, PLCB2, TMIGD2, PLAAT4, HTR3A, STING1, BATF, WAS, MAPK13, IFIT1, DGKA, FCMR, CD59, SBNO2, GAMT, IFIT3, MYO1G, HCK, CTDSP1, HLA-DMA, CCR1, S1PR4, HELZ2, TMEM156, CHST2, ANKRD22, GSTK1, SLC1A5, NLRP1, PARVG, CCR5, ARID5B, SLC35F5, ADGRG3, CCNDBP1, PML, SYTL1, WDFY4, TRPV4, CAPG, EIF2AK2, PIK3IP1, KCNE3, TRIM22, OCIAD2, IL1B, S100A6, C15orf40, HFE, AMBP, TRIM14, SPINK2, KRT83, CLMP, PAX7, C3AR1, CTSG, GYG1, TLR5, TIGIT, RASSF5, PTPN7, FFAR2, LAG3, CSF3R, IL16, CXCL3, STEAP2, VRK2, APOL1, RALBP1, CBR3, TIPE2, NIPAL2, PLIN3, PLEKHN1, SLC16A3, ADAM28, ICOS, BIN2, CH25H, ARHGAP27, PGCKA1, RILP, DHRS7B, SECTM1, TRPV2, PTPN18, SH3TC1, PAPOLG, TNFRSF10C, SMARCD2, TSPAN4, DAPP1, CD28, CD79B, GIMAP7, ETS2, CLEC4A, ITGAM, PTAFR, PIK3CG, HCLS1, TP53RK, TAP2, TAFA3, RNF135, SMPD1, TNFAIP2, MMRN1, MGAT1, DNASE1L1, UPP1, IRAK3, CD93, GLRX, TACC1, SLC7A7, IFITM1, SPAG6, CIMAP3, APOBEC3C, MCEMP1, RAB5IF, NMUR2, CARD8, SLAMF8, TNFRSF10A, IRF1, SERPINB9, MOB3C, PARP15, KLHL6, PTPN22, NLRC5, PHETA2, RPH3AL, ICAM2, MCAT, ZC3H12A, DENND2D, CCR6, PSMB10, TREML2, MYOF, LTBR, IL2RA, TMEM150B, SCIMP, TRAF3IP3, VPS26A, SLC49A3, GTSF1, TMEM86A, SERPINB1, PARP10, CIAO2A, ZC3H12D, YPEL5, ARF6, FBP1, DCSTAMP, MISO1, TSPAN1, DOK2, ELF1, HPGDS, NINJ1, BTLA, PI4K2A, IL2RB, PLEKHA2, ACSL1, RUNX3, RAB17, PLD4, CDX1, COL1A2, MYL9, SPIB, SH2B3, FBLIM1, WIPF1, INPP5D, AP1B1, CD69, KREMEN1, C1QTNF9, LY75, ACAP1, SH3BP1, CLEC11A, IL1RN, SYTL3, CALHM6, CYTH4, MYLIP, RGS2, GMPPA, GM2A, SLC27A3, TRIM58, EVA1B, FERMT3, LCP1, MYO1C, PRF1, NME3, AVIL, RBM47, SLCO2B1, SYPL1, GSTO1, CCDC88B, MESP2, NCF4, AGTRAP, CLN6, PI4K2B, RNF14, FBLN5, TCF21, IL18BP, CTSO, CASP8, PTPMT1, PSMB8, NDUFAF1, METTL27, CAMP, CEMIP, JAK3, CST7, LSP1, ABCG1, ARAP1, PTPRCAP, ALKBH7, PNPLA2, COX7C, IRF5, MGST1, RFX8, SP100, PLXNB2, THEMIS, ANPEP, TMEM171, ST8SIA4, SLC35E4, PLEKHF2, LST1

Column: 42003_2019_369_MOESM4_ESM.xlsx-Supplementary_Data_3b-Unnamed_1
Caption: into blood-derived macrophages and microglia. We recently reported the single cell transcriptome of 8 GBM**3**  Supplementary Data 3
Genes (884): CDH10, SOS2, DRD2, FEZF2, EPHA7, ATAT1, ALX3, ICA1, PCDH15, MPPED2, GABBR2, STMN4, BRD4, YLPM1, TNKS, NPPA, RIPPLY2, SCUBE1, KNSTRN, KRT17, LRATD1, NASP, FREM2, PRRC2C, MIGA2, KCNAB3, ADCY5, DNMT3A, TMEM63C, OR1F1, FZD8, TSPYL4, IL17RD, PLIN5, LMAN1L, TOPBP1, ZNF23, ZNF75A, FGF12, IGSF1, MTX3, ZNF491, FAM131B, HPX, ERC1, BEND4, NFIB, KBTBD7, CHD8, RAB3C, SV2A, TARS3, ACIN1, QRICH1, ADAMTS19, RTN3, ZNF562, ELMO1, NRXN1, PRKCZ, TMEM97, DNHD1, FAT1, SALL4, SCG3, FBRSL1, GLRA1, GDF7, FOXP2, LRP1B, MPP2, PCBP4, ST6GAL2, VANGL2, NPAS3, ZFP37, PHLDB1, DNER, CLK2, DTX1, RAB6B, EEF1A2, CS, SUPT20H, RNF144A, NYAP2, ASB16, CA7, SGTA, PPM1E, TADA1, GRIA4, CRHR2, DTX3, TRPC3, ODF2, GARRE1, CUEDC1, ZNF3, RNPS1, CDC42BPB, ODC1, EXOC4, NUP43, RBP3, CLIP3, TNK2, DSCAML1, PPP2R1A, FXYD6, SGIP1, LSAMP, ASCL1, TRNP1, CADM2, KCNC1, DIPK1C, FYB2, LATS1, PCBP2, DNAJC6, NEU4, FGF17, STX1B, MEGF6, SLC29A4, VEPH1, NKX2-2, AMZ1, REM2, CAPN5, SNTG1, PTK2, NOVA1, E2F2, TAF1A, ENOX1, FAM120B, LRRC20, PANK3, ZNF704, ATP2A2, C1orf21, SERPINA11, KCNH8, EPHA10, MGAT3, PLPPR2, GTPBP3, RTKN2, ZDHHC11, FYN, ANKRD28, RHBG, PMP2, HNRNPA1L2, TIAM2, GFRA1, PDIA2, DCX, ZNF77, ZNF445, GLIS2, DPF1, PHC1, NBPF1, CNTN1, ARHGEF7, WDR35, ETV1, ENO2, CBFA2T2, JPH4, MYO15A, SNX4, ZNF804A, BEST3, TH, SEMA6A, PFKFB4, DLGAP4, GRIA2, CABP1, TTYH1, TMEM209, SPTBN1, MAP3K13, SGO2, SNX22, CEACAM7, NACAD, ALDOC, RHOBTB3, REEP1, MEX3A, MTCL3, SLC35F1, PPFIA4, INTS15, NAT10, YOD1, CPEB4, ZNF248, DCLK2, HMGB1, TMEM196, CEP164, AKAP6, MCF2, PFN2, ADGRA3, UNC13A, MANEAL, GPATCH1, PAQR9, ZNF785, CAMKV, GAL3ST3, UPK2, KCNN3, KCNA5, DIP2C, PLPPR5, CSPG4, FRAS1, TIAL1, ROBO2, TEDC1, BRD2, NRN1, RBM4, CHKA, CRB1, PDE4C, UBE4A, EVI5L, PDE2A, APPL1, KIF18B, CFAP20, SETD1A, SYNGR1, EIF4G1, SURF6, CDK5R1, ZNF454, SRRM4, IPPK, SPIRE1, TDRP, TATDN2, ATG9B, NCCRP1, RUNDC3A, RAB11FIP3, SINHCAF, GPR63, MRFAP1, TMPRSS4, MTF2, AARS2, SPARCL1, MAP6D1, ANO8, GAPDH, ZBTB20, CHGA, RNF128, KDM2B, NYNRIN, SIX2, SPATA22, PDZRN3, PTPRO, LRRC3B, CDK5R2, TRIM2, IQSEC3, NTM, TMEFF2, SPIRE2, ARNT2, BAG6, KCNA4, FARSA, WDR82, TMPRSS5, TUT4, ZNF343, SLC35D4, VBP1, TUBA1A, REPS1, ACACA, ZNF608, PPT2, APPBP2, ATAD5, ZCCHC14, DLG4, MKRN3, WSB2, ADD2, POU6F1, QSOX2, MTCL2, KCNH2, KATNAL1, HEATR6, GRHL1, ARHGEF18, ADAMTS8, CSRNP3, PCYT1B, GLDC, TET3, OBSCN, CPLX3, USP22, PRMT8, PLXNB1, KLHL25, UGT8, PPRC1, NGFR, NDST4, MAGEC2, MNX1, ZNF711, ZFYVE9, ZEB2, ABCC8, SPECC1, RFC3, PARP6, PLAC1, NTRK2, SHANK2, CHRM1, CACNG1, SENP5, ZIC1, CARMIL3, CCNJ, DRP2, SEZ6, MPP3, DDAH1, MTMR2, MYCN, HPS4, RUFY3, MPRIP, EFNA2, PPP1R9A, BCL9, SEZ6L, SOX5, NEUROD1, MATN1, ZFPM2, INAVA, NAE1, TMEM132D, MAGI2, PCDH10, SYT2, RNF208, SCRT1, FAM171A2, SPSB4, DHX35, INHBC, TMEM201, RRP15, EPHB1, ZNF70, DDX18, LHX1, CACTIN, ZNF71, DCP1A, TMEM185A, MMP16, C5orf34, ZBTB43, WSB1, CLVS2, P2RX1, SLC25A25, RASL10B, ARGLU1, C2orf80, NCKAP1, GDF6, CTDSP2, TJAP1, EID2B, ATCAY, SCD5, CXCL17, PHF2, CLCN5, CSRNP2, CHD5, C1QTNF12, TMEM59L, NBEA, RTKN, UTP20, KCNA2, CCND1, DCTN1, OSBPL7, BDNF, HNF1A, SNX32, KEL, PPDPFL, CTNND2, GTF3C5, ZNF536, ARHGDIG, BCAN, HRH3, PROX1, GPATCH4, FAM117B, PRKRIP1, TRAIP, MIER3, CCNG2, SMCP, B4GALNT4, UPF3A, OR4N4, RIMBP2, SLC18A1, ACTN2, POU2F1, ADGRA1, NT5DC2, ZNF550, XPO4, HDGF, ADPRHL1, KCNK3, SOX11, FOXP4, PHACTR3, KCNJ9, GALNT16, LRRC8B, PAQR6, PALM, MAGEC1, CTIF, PRIMA1, CEP15, BTBD17, SLC6A15, DPYSL5, HDAC9, PRLHR, BMERB1, ZNF512B, BRINP3, MVB12B, ZNF133, PPP2R5B, CHFR, SLC22A6, SIAH3, CNRIP1, MYH7, SFXN1, DNA2, RBAK, TRAPPC9, MACROH2A2, RAB6A, ARL8A, TUT1, TACC2, MAGEL2, SRCIN1, DCT, SLC32A1, PRSS12, HES5, MARK3, SNX25, ROBO3, GRM5, ACLY, SLC1A6, FBN3, NCAPG2, SORBS2, SMAP1, SHD, CDH13, ANAPC1, ATP2B2, ZNF621, NPW, CHRNB2, CLVS1, TSPAN8, CCDC88A, RPS6KL1, NCKAP5, ZXDB, RGS12, XKR4, ANKRD23, CACNG2, NPR3, CRMP1, ZSCAN2, OPCML, SHISA3, SRRM3, COL9A1, OPA1, PANK4, KDM5B, RUNX1T1, DNASE1, AFF3, ZNF682, SP4, AKAP11, SHF, PLPPR1, VGF, WFIKKN1, MYH6, ROBO1, NAV1, NAXD, NR2C2, APC, ABCF1, BCAR1, TLE3, LRRC73, VWC2L, CRABP1, JAKMIP1, SPICE1, DSCAM, DEPDC7, CCDC14, RPRM, SLC25A42, RAB5A, OLFM1, SCN2A, LHX4, MGAT5B, TRIM67, CDK10, LINGO3, HNRNPU, SMARCA5, PNMA1, SMPD3, PDE9A, SALL3, ZNF697, SCN3B, SMG1, ZC3H18, TRPV1, NSG2, PIP4K2C, GPT2, MYO16, TAGLN3, TRIM9, CTTNBP2, MYT1L, WDR5, GDAP1L1, HSPB3, CSMD1, MPHOSPH8, F7, UBE2E2, TMCC1, NOXO1, VEGFA, MTSS2, NT5C3A, MYO5A, LIG1, USP46, WIZ, ANKRD11, MSANTD1, ARF3, GLP1R, NXPH3, ADCY8, MYEF2, BAHCC1, PALM2AKAP2, ACTB, GPSM2, CRABP2, MTA1, GAL3ST1, TRARG1, CLIP2, MATR3, HNRNPH1, DAPL1, ELAVL4, CBX5, USP21, INCENP, CKB, PRTG, PTBP2, PTPN5, ZDHHC21, DYNC1H1, MAP6, SOX6, IGDCC3, HECW2, ABAT, GRIK2, BCL9L, NXPH1, MPZ, LRIG2, FSD1, C1orf116, MYT1, GSX1, NEUROD4, DHX36, BPNT2, POU4F2, DPYSL4, ZNF300, SEMA4G, GON4L, TNK1, TUBB2B, MACIR, AP3B2, DCC, SBK1, GPRASP1, NDUFS2, NRSN1, RNF112, NHLH1, C1orf52, SELENOV, HCN2, ADGRB1, FGF14, GABRA2, SHISA6, SLITRK6, ZNF507, SLITRK4, KIF21A, RALGAPB, TSPAN11, C1QTNF3, SIM2, CCDC150, INTS3, PHACTR1, LETM1, OLIG2, RP1L1, TFAP2A, SMARCB1, SNX19, KLHL42, CSMD3, FIMP1, VAC14, ANKS1B, CHGB, VPS53, NOLC1, SMARCE1, CA10, BCL11A, DLK1, ARMC5, RAB3B, TIGD3, PAK3, SCAMP5, UNC80, SLC22A8, KIF22, TUBB, CDC25A, KCNH7, RASGRF1, SOSTDC1, NDRG4, VAX2, C2CD5, RNF216, KAT6B, HSPB8, FAM163B, KRT5, NKX6-1, TSPAN7, PLCG1, CELSR3, STK25, COL11A1, ZNF30, SLITRK1, ABCG4, NCALD, KCNK10, GAN, ENTREP2, JAM3, GPR179, TMEM120B, TUB, BICDL1, NEURL4, MAPK8IP2, CENPH, NCAN, MTA3, ACAN, LNX1, TNPO1, CACNA1D, LTO1, DLG3, TMEM25, KCTD1, DUSP7, TRAF4, NDST1, FAAH, SYT3, RAD54L2, B4GALT2, AFAP1, VAX1, TDRKH, TP73, RAD18, SYT5, SLAIN1, AADAT, CDH8, ATP10B, ASXL3, PTPRS, CNPY1, D2HGDH, ATXN7L2, ODAD2, RGMA, COL11A2, PHYHIPL, RIMS1, MORN4, ZNF652, CREB5, SHISA7, CYP27B1, ZKSCAN7, POU3F3, GPR45, SEC31B, LARP1, TSC1, ZNF48, ASB1, RAPGEF2, UHRF1, THSD7A, ZSWIM4, APBB2, TMCC2, GBX2, IGFALS, STMN1, GPR137B, CBARP, HES6, DCAF1, KCNB2, SCAF8, MDM2, TBC1D5, TMEM121B, MTSS1, TBX2, C1QTNF8, GRID1, CDKN1C, ARHGAP17, DGKD, TMEM240, HTT, RARA, PDIK1L, GPRIN1, SYNGR3, TUBA1B, TPO, ADGRG1, SLC17A8, RYBP, ALG9, CHRM2, NAV2, PPFIA2, LMNB1, RERE, MAD2L1, PGAM5, INSM1, SRSF12, NRXN2, KRAS, GSE1, GSPT2, MYO7B, MGAM, YTHDC1, GOPC, DPP6, PRR35, AMER3, IGF2BP1, XPNPEP1, ZMIZ2, PIK3R3, NPAP1, TRPC4, NUP58, PNMA8A, MBP, CHD3, C3orf70, RALGPS1, NOVA2, KCNK2, HECW1, GDAP1, FAM193A, TRAP1, ZDHHC22, UFSP2, KCNIP3, TUBGCP3, NKPD1, FOXRED2, CDK20, CAND2, TCF12, LRRC58, GABBR1, LMBR1L, ZNF26, SNCAIP, MDFI, MAP2, AGAP2, SLC22A17, IHO1, CDH18
